Gene lists read by software from the paper's tables and supplementary files (Rummagene). Names were converted to human gene symbols, whatever the organism studied; row order is not kept.

Genes (5): ISG15 TLR3 IRF5 CD274 IRF9
Column: v1.xml-Table_2-Target

Paper: PMC5325695
